Paper: PMC11972970
Source: Rummagene, which extracts columns of genes from supplementary tables. Genes are given as human symbols even where the study used another organism, and not in the table's order.

Column: ijgm-18-1887.nxml-Table_2-MCC
Genes (20): SMAD3, BRCA1, ESR1, NR3C1, RELA, EP300, GAPDH, MAPK3, MAPK1, PGR, TP53, PTGS2, SRC, PIK3CA, EGFR, CREBBP, HIF1A, CCNB1, AR, SIRT1

Column: ijgm-18-1887.nxml-Table_2-CLONESS; ijgm-18-1887.nxml-Table_2-EPC
Genes (20): MAPK3, AR, PIK3CA, SRC, PPARG, BRCA1, PTGS2, TNF, CREBBP, GAPDH, MAPK1, RELA, ESR1, SIRT1, TP53, NR3C1, HIF1A, SMAD3, EP300, EGFR

Column: ijgm-18-1887.nxml-Table_2-MNC; ijgm-18-1887.nxml-Table_2-DEGREE
Genes (20): BRCA1, MAPK1, AR, CREBBP, EGFR, GAPDH, NR3C1, IGF1R, SRC, SIRT1, EP300, PPARG, TNF, PTGS2, ESR1, TP53, RELA, PIK3CA, HIF1A, MAPK3

Column: ijgm-18-1887.nxml-Table_3-Name
Genes (17): TP53, CCND1, AR, EGFR, SRC, MAPK3, HIF1A, RELA, BRCA1, MAPK1, TNF, PTGS2, HSP90AA1, CXCL8, ESR1, PIK3CA, EP300

Column: ijgm-18-1887.nxml-Table_6-Target
Genes (8): TERT, GAPDH, PRKCA, ESR1, SRC, EGFR, TP53, MAPK3
